Source: Rummagene, which extracts columns of genes from supplementary tables. Genes are given as human symbols even where the study used another organism, and not in the table's order.

Genes (16): ART3, ELF5, EN1, FABP7, FERMT1, FOXC1, GABRP, HORMAD1, KRT6B, PROM1, PSAT1, ROPN1, ROPN1B, SHC4, SOX8, VGLL1
Column: cmar-11-179.nxml--Gene_symbol
Caption: whereas 54 were downregulated (Table S1). Then, we focused on the 16 upregulated genes (**Table 2**)  The 16 upregulation identified genesPROM1GABRPFABP7ROPN1VGLL1SHC4HORMAD1FOXC1EN1PSAT1FERMT1ART3ELF5ROPN1BSOX8KRT6B

Paper: PMC6306052
